Paper: PMC10234573
Gene lists read by software from the paper's tables and supplementary files (Rummagene). Names were converted to human gene symbols, whatever the organism studied; row order is not kept.

Column: Table_2.xlsx-Blad1-Unnamed_5
Caption: Click here for additional data file
Genes (92): AARS1, ABCD1, ABHD12, ACTA1, ACTN2, ANO5, ATM, ATP1A3, BICD2, BSCL2, CACNA1A, CACNA1G, CAPN1, CAPN3, CHRNG, CLCN1, COL12A1, COL6A1, COL6A2, COL6A3, CYP7B1, DMD, DNM2, DOK7, DYNC1H1, DYSF, EBF3, ETFDH, FGD4, FKRP, GAN, GARS1, GBE1, GCH1, GFAP, GFPT1, GJB1, GLA, GLE1, GMPPB, GNE, HINT1, IFIH1, KIF1A, LAMA2, LGI4, LITAF, LMX1B, MME, MPZ, MT-ATP6, MTM1, MTMR2, MUSK, MYBPC1, MYH3, MYH7, NDRG1, NDUFS1, NEB, NEFH, NOTCH3, OPA1, PLP1, POGLUT1, POLR3A, POLR3B, POMGNT1, PRG4, PRRT2, PTPN11, RNASEH2B, RYR1, SCN4A, SELENON, SETX, SGCA, SGCB, SH3TC2, SLC2A1, SMCHD1, SOD1, SPAST, TFG, TIA1, TNNI2, TPM2, TTN, TTR, UBAP1, VCP, ZC4H2

Column: Table_4.xlsx-Blad1-Unnamed_5
Caption: Click here for additional data file
Genes (14): AHDC1, ARID1A, ARID1B, BMP2, DDX3X, DLG4, HERC1, MAP2K1, PHGDH, POGZ, SCN2A, STXBP1, TMEM126B, UGDH

Column: fneur-14-1170005.pdf-1-Gene
Genes (10): AR, ATXN2, ATXN7, C9orf72, CACNA1A, CNBP, DMPK, FXN, HTT, PABPN1

Column: Table_1.xlsx-Blad1-Table_S1_NMD_gene_list_including_STRs
Caption: known NMD genes (n = 895) and known pathogenic STR loci (n = 28) (**Supplementary Table 1**)  Click here for additional data file
Genes (887): AAAS, AARS1, AARS2, ABAT, ABCA1, ABCB7, ABCD1, ABHD12, ACAD9, ACADM, ACADVL, ACOX1, ACP5, ACTA1, ACTB, ACTN2, ADAMTS10, ADAR, ADCY5, ADGRG1, ADGRG6, ADPRS, ADSS1, AFG3L2, AGL, AGRN, AGTPBP1, AHI1, AIFM1, AIMP1, ALDH18A1, ALDH3A2, ALDOA, ALG1, ALG11, ALG12, ALG14, ALG2, ALG3, ALG6, ALG8, ALG9, ALS2, AMPD2, ANG, ANO10, ANO3, ANO5, ANTXR2, ANXA11, AP1S2, AP4B1, AP4E1, AP4M1, AP4S1, AP5Z1, APP, APTX, AR, ARG1, ARL13B, ARMC9, ARSA, ASAH1, ASCC1, ASPA, ASXL1, ATCAY, ATL1, ATL3, ATM, ATN1, ATP13A2, ATP1A1, ATP1A2, ATP1A3, ATP2A1, ATP6AP1, ATP6V0A2, ATP7A, ATP7B, ATP8A2, ATXN1, ATXN10, ATXN2, ATXN3, ATXN7, AUH, B3GALNT2, B3GALT6, B3GAT3, B3GLCT, B4GALNT1, B4GALT1, B4GALT7, B4GAT1, B9D2, BAG3, BCAP31, BCKDHB, BCS1L, BEAN1, BICD2, BIN1, BLTP1, BRF1, BSCL2, C19orf12, C2CD3, C9orf72, CA8, CACNA1A, CACNA1E, CACNA1G, CACNA1S, CACNA2D2, CACNB4, CAMTA1, CAPN1, CAPN3, CASK, CAV3, CC2D2A, CCDC78, CCNF, CD59, CENPF, CEP104, CEP290, CEP41, CFL2, CHAT, CHCHD10, CHCHD2, CHKB, CHMP1A, CHMP2B, CHRNA1, CHRNB1, CHRND, CHRNE, CHRNG, CHST14, CHST3, CHST6, CHSY1, CIC, CILK1, CLCN1, CLCN2, CLN3, CLN5, CLN6, CLP1, CLPB, CNBP, CNTNAP1, COA7, COASY, COG1, COG4, COG5, COG6, COG7, COG8, COL12A1, COL13A1, COL4A1, COL4A2, COL6A1, COL6A2, COL6A3, COLQ, COQ2, COQ8A, COX10, COX15, COX20, COX6A1, CP, CPLANE1, CPOX, CPT1C, CPT2, CRB2, CRLF1, CRPPA, CRYAB, CSF1R, CSPP1, CSTB, CTBP1, CTC1, CTDP1, CTSA, CTSF, CWF19L1, CYP27A1, CYP2U1, CYP7B1, D2HGDH, DAB1, DAG1, DARS1, DARS2, DBH, DCAF17, DCTN1, DDB2, DDC, DDHD1, DDHD2, DDX59, DEGS1, DES, DGUOK, DHCR24, DHCR7, DHFR, DKC1, DLAT, DLD, DMD, DMPK, DNAJB2, DNAJB6, DNAJC12, DNAJC19, DNAJC5, DNAJC6, DNM2, DNMT1, DOK7, DOLK, DPAGT1, DPM1, DPM2, DPM3, DPYD, DST, DYNC1H1, DYSF, EARS2, EBF3, ECEL1, ECHS1, EGR2, EIF2B1, EIF2B2, EIF2B3, EIF2B4, EIF2B5, ELOVL4, ELP1, EMD, ENO3, ENTPD1, EPG5, EPM2A, ERCC1, ERCC2, ERCC3, ERCC4, ERCC5, ERCC6, ERCC8, ERLIN1, ERLIN2, ETFA, ETFB, ETFDH, ETHE1, EVC, EVC2, EXOSC3, EXOSC8, EXOSC9, EXT1, EXT2, FA2H, FAH, FAM20C, FARS2, FBLN5, FBN2, FBXO7, FGD4, FGF14, FGFR2, FGFR3, FHL1, FIG4, FKBP10, FKBP14, FKRP, FKTN, FLNB, FLNC, FLVCR1, FLVCR2, FMR1, FOLR1, FOXP2, FOXRED1, FTL, FUCA1, FUS, FUT8, FXN, FXR1, GAA, GALC, GALNT3, GAN, GARS1, GBA1, GBA2, GBE1, GBF1, GCDH, GCH1, GDAP1, GFAP, GFM1, GFPT1, GIPC1, GJA1, GJB1, GJC2, GLA, GLB1, GLDN, GLE1, GLI3, GLRA1, GLRB, GLS, GM2A, GMPPA, GMPPB, GNAL, GNAO1, GNB4, GNE, GOSR2, GPAA1, GRID2, GRM1, GRN, GTF2H5, GTPBP2, GYG1, GYS1, HACE1, HADHA, HADHB, HARS1, HCFC1, HEPACAM, HEXA, HEXB, HIBCH, HINT1, HK1, HMBS, HMGCL, HNRNPA1, HNRNPDL, HPCA, HSD17B4, HSPB1, HSPB8, HSPD1, HSPG2, HTRA1, HTRA2, HTT, HYCC1, HYLS1, IARS2, IBA57, IFIH1, IGHMBP2, INF2, INPP5E, INPP5K, IRF2BPL, IRF6, ISCA2, ISCU, ISG15, ITGA7, ITM2B, ITPR1, IVD, JAM3, JPH3, KAT6B, KBTBD13, KCNA1, KCNA2, KCNC3, KCND3, KCNJ10, KCNJ2, KCNMA1, KCNQ2, KCTD17, KDM5C, KIAA0586, KIAA0753, KIDINS220, KIF1A, KIF1C, KIF5A, KIF7, KLHL40, KLHL41, KLHL7, KMT2B, L1CAM, L2HGDH, LAMA2, LAMB1, LAMP2, LARGE1, LDB3, LDHA, LGI4, LITAF, LMNA, LMNB1, LMOD3, LMX1B, LPIN1, LRP12, LRP4, LRPPRC, LRRK2, LRSAM1, LYRM7, LYST, MACF1, MAGEL2, MAN1B1, MAOA, MAPK8IP3, MAPT, MATR3, MCM3AP, MCOLN1, MECR, MEF2C, MEGF10, MFN2, MGAT2, MICU1, MKS1, MLC1, MMACHC, MME, MMUT, MOGS, MORC2, MPDU1, MPI, MPLKIP, MPV17, MPZ, MRE11, MSTO1, MT-ATP6, MT-ATP8, MT-CO3, MT-ND1, MT-ND3, MT-ND4, MT-ND5, MT-ND6, MTFMT, MTHFR, MTM1, MTMR2, MTRFR, MTTP, MUSK, MYBPC1, MYH2, MYH3, MYH7, MYH8, MYL1, MYMK, MYO18B, MYO9A, MYORG, MYOT, MYPN, NAGA, NALCN, NDRG1, NDUFA1, NDUFA10, NDUFAF1, NDUFAF2, NDUFAF3, NDUFAF5, NDUFAF6, NDUFS1, NDUFS2, NDUFS4, NDUFS7, NDUFS8, NDUFV1, NEB, NEFH, NEFL, NGF, NGLY1, NHLRC1, NIPA1, NKX2-1, NKX6-2, NOP56, NOTCH3, NPC1, NPC2, NPHP1, NPHP3, NT5C2, NTRK1, NUBPL, OCLN, OCRL, OFD1, OPA1, OPA3, OPHN1, OPTN, ORAI1, PABPN1, PACS2, PAFAH1B1, PAH, PANK2, PARK7, PAX6, PAX7, PCCA, PCCB, PCYT2, PDE10A, PDE2A, PDGFB, PDGFRB, PDHA1, PDHX, PDP1, PDYN, PET100, PEX1, PEX10, PEX11B, PEX12, PEX13, PEX14, PEX16, PEX19, PEX2, PEX26, PEX3, PEX5, PEX6, PEX7, PFKM, PFN1, PGAM2, PGAP2, PGAP3, PGK1, PGM1, PGM3, PHKA1, PHKB, PHOX2B, PHYH, PIEZO2, PIGA, PIGL, PIGN, PIGO, PIGT, PIGV, PINK1, PLA2G6, PLEC, PLEKHG5, PLOD1, PLOD2, PLP1, PMM2, PMP2, PMP22, PMPCA, PMPCB, PNKD, PNKP, PNPLA6, POLG, POLG2, POLH, POLR1C, POLR3A, POLR3B, POMGNT1, POMGNT2, POMK, POMT1, POMT2, POR, PPOX, PPP2R2B, PRDM12, PRG4, PRICKLE1, PRKAG2, PRKCG, PRKN, PRKRA, PRNP, PRPS1, PRRT2, PRX, PSAP, PSEN1, PSEN2, PTEN, PTF1A, PTPN11, PTRH2, PTRHD1, PTS, PUM1, PYCR2, PYGM, PYROXD1, QDPR, RAB39B, RAB7A, RAPSN, RARS1, RARS2, RBCK1, REEP1, REEP2, RELN, RETREG1, RFC1, RFT1, RIPK4, RNASEH2A, RNASEH2B, RNASEH2C, RNASET2, RNF170, RNF216, ROBO3, RORA, RPGRIP1L, RPS6KA3, RRM2B, RTN2, RXYLT1, RYR1, RYR3, SACS, SAMD9L, SAMHD1, SAR1B, SBF1, SBF2, SCARF2, SCLT1, SCN10A, SCN11A, SCN1A, SCN4A, SCN8A, SCN9A, SCO1, SCO2, SCP2, SCYL1, SDHA, SDHAF1, SDHB, SEC23B, SELENON, SEPSECS, SEPTIN9, SERAC1, SETX, SGCA, SGCB, SGCD, SGCE, SGCG, SH3TC2, SIGMAR1, SIL1, SKI, SLC12A6, SLC16A2, SLC17A5, SLC18A2, SLC18A3, SLC19A3, SLC1A3, SLC1A4, SLC20A2, SLC22A5, SLC25A1, SLC25A12, SLC25A19, SLC25A4, SLC25A46, SLC2A1, SLC30A10, SLC35A1, SLC35C1, SLC35D1, SLC39A14, SLC39A8, SLC52A2, SLC52A3, SLC5A7, SLC6A3, SLC6A8, SLC9A1, SLC9A6, SMAD3, SMAD4, SMN1, SMPD4, SNCA, SNX14, SOD1, SOX10, SPART, SPAST, SPEG, SPG11, SPG21, SPG7, SPR, SPTBN2, SPTLC1, SPTLC2, SQSTM1, SRD5A3, SSR4, ST3GAL5, STAC3, STIM1, STUB1, SUCLA2, SUCLG1, SUMF1, SUOX, SURF1, SYNE1, SYNGAP1, SYNJ1, SYT2, TACO1, TAF1, TANGO2, TARDBP, TBC1D23, TBK1, TBP, TCAP, TCTN1, TCTN2, TCTN3, TERT, TFG, TGFB2, TGFB3, TGFBR1, TGFBR2, TGM6, TH, THAP1, TIA1, TIMM8A, TINF2, TK2, TMEM106B, TMEM107, TMEM138, TMEM165, TMEM216, TMEM231, TMEM237, TMEM240, TMEM67, TNNI2, TNNT1, TNNT3, TNPO3, TOE1, TOR1A, TPK1, TPM2, TPM3, TPP1, TRAPPC11, TREM2, TREX1, TRIM2, TRIM32, TRIP4, TRPA1, TRPV4, TSEN15, TSEN2, TSEN34, TSEN54, TSFM, TTBK2, TTC19, TTN, TTPA, TTR, TUBA1A, TUBB2B, TUBB3, TUBB4A, TUSC3, TWNK, TXNDC15, TYMP, TYROBP, UBA1, UBA5, UBAP1, UBQLN2, UCHL1, USP18, VAC14, VAMP1, VAMP2, VAPB, VCP, VIPAS39, VLDLR, VMA21, VMA22, VPS13A, VPS13B, VPS13D, VPS33B, VPS35, VPS53, VRK1, WARS1, WASHC5, WDR45, WDR45B, WDR73, WDR81, WFS1, WNK1, WWOX, XK, XPA, XPC, XPR1, XYLT1, XYLT2, YARS1, YY1, ZC4H2, ZFYVE26, ZMPSTE24, ZSWIM6

Column: Table_1.xlsx-Blad1-Unnamed_1
Caption: known NMD genes (n = 895) and known pathogenic STR loci (n = 28) (**Supplementary Table 1**)  Click here for additional data file
Genes (26): AR, ATN1, ATXN1, ATXN10, ATXN2, ATXN3, ATXN7, BEAN1, CACNA1A, CNBP, CSTB, DMPK, FMR1, FXN, GIPC1, GLS, HTT, JPH3, LRP12, NIPA1, NOP56, PABPN1, PHOX2B, RFC1, TBP, XYLT1

Column: Table_3.xlsx-Sheet1-Unnamed_5
Caption: Click here for additional data file
Genes (61): ABCD1, ADCY5, AIFM1, ATL1, B4GALNT1, CAPN3, CLCN1, COL6A1, COL6A2, COL6A3, CWF19L1, DMD, DNM2, DYNC1H1, ECEL1, ELOVL4, FA2H, FGFR2, FHL1, FLNC, FUS, GAA, GBF1, GFPT1, GJB1, ITPR1, KCNA1, KCNMA1, LRSAM1, MFN2, MME, MPZ, MSTO1, MYH3, MYH7, NEB, PDK3, PEX3, PIEZO2, POMT1, POMT2, RYR1, SAMD9L, SCN4A, SEPTIN9, SETX, SGCA, SGCD, SH3TC2, SIGMAR1, SLC2A1, SOD1, SOX10, SPAST, SPTBN2, SYNE1, TP63, TTN, VCP, VPS13D, VPS33B
